Paper: PMC5408247
Gene lists read by software from the paper's tables and supplementary files (Rummagene). Names were converted to human gene symbols, whatever the organism studied; row order is not kept.

Column: marinedrugs-15-00101.nxml--Antigen
Caption: by excess amount of antigens was performed before using to stain the control sections; **Table 4**  List of antigens used in pre-absorption test (TH tyrosine hydroxylase, NPY neuropeptide Y, VIP vasoactive intestinal polypeptide, SOM somatostatin, CB calbindin, GAL galanin, nNOS neuronal nitric oxide synthase)THNPYVIPSOMCBGALnNOS
Genes (6): GAL, GRHL3, NOS1, NPY, TH, VIP
